Paper: PMC12833320
Source: Rummagene, which extracts columns of genes from supplementary tables. Genes are given as human symbols even where the study used another organism, and not in the table's order.

Column: Table1.docx-0-Target_genes
Genes (5): ACP5 CTSK FOS GAPDH MMP9
